Source: Rummagene, which extracts columns of genes from supplementary tables. Genes are given as human symbols even where the study used another organism, and not in the table's order.

Genes (1266): AAR2, ABCA2, ABCA7, ABCC5, ABCD4, ABHD16A, ABHD18, ABL2, ABLIM1, ABTB1, ACAA2, ACACA, ACAD10, ACAD11, ACAP1, ACBD4, ACD, ACIN1, ACOXL, ACP5, ACSBG1, ACSS2, ADAM15, ADAM23, ADAM33, ADARB1, ADCY5, ADGRB1, ADGRB2, ADGRG2, ADGRL2, ADGRV1, ADIPOR2, ADPRM, ADSS1, AFAP1, AFF1, AFG2B, AGAP1, AGO3, AGRN, AGTPBP1, AHDC1, AIMP1, AJUBA, AKIP1, AKT1S1, ALAD, ALDH4A1, ALG13, ALG3, ALKBH3, ALKBH4, ALMS1, AMIGO1, AMMECR1L, AMT, AMZ2, ANKDD1A, ANKFY1, ANKHD1, ANKRD11, ANKRD13D, ANKRD17, ANKRD49, ANKRD9, ANKS6, ANO7, ANO8, ANO9, AP1B1, AP1G2, AP1S2, AP3B2, AP3M2, AP5S1, APAF1, APBB3, APOL2, APPL2, APTX, ARAF, ARHGAP12, ARHGAP26, ARHGAP27, ARHGEF19, ARHGEF26, ARHGEF9, ARID1B, ARID4A, ARK2N, ARL17A, ARL6IP4, ARMC10, ARMC2, ARMC9, ARMCX2, ARMCX3, ARMCX5, ARRB2, ARSA, ARSL, ART5, ASB8, ASPHD1, ATAD1, ATF1, ATF2, ATF7IP2, ATG10, ATG13, ATG16L2, ATG4B, ATG9A, ATG9B, ATP11A, ATRX, ATXN2, AURKA, AXIN1, B3GALNT2, B3GALT5, B4GALT7, BABAM1, BACE1, BAG4, BAG6, BAHD1, BAIAP3, BAZ2A, BAZ2B, BBC3, BBS1, BCAM, BCAP29, BCL2L1, BCL2L12, BCL9L, BCOR, BCS1L, BECN1, BIRC2, BIRC6, BRD1, BRD8, BRD9, BRPF1, BRSK2, BSCL2, BTBD10, BTN2A2, BUB1B, C1RL, C20orf96, C2CD2, C2CD5, C5orf24, C8orf82, CABYR, CACNA1B, CACNA2D1, CADM2, CAMK2G, CAMKV, CAMSAP2, CAMTA2, CAND2, CAP1, CAPN12, CAPRIN2, CARD8, CARM1, CARMIL2, CARMIL3, CASD1, CAST, CAV1, CBLL1, CBR4, CC2D1A, CCDC138, CCDC14, CCDC150, CCDC181, CCDC66, CCDC74A, CCDC74B, CCDC77, CCDC78, CCDC82, CCDC88A, CCDC88B, CCP110, CCPG1, CD40, CD47, CD82, CD99L2, CDC27, CDCA7, CDCA8, CDK10, CDK5RAP1, CDK8, CDPF1, CELF1, CELF5, CENPE, CENPK, CENPN, CENPX, CEP104, CEP170, CEP43, CEP83, CEP95, CFAP410, CGREF1, CHD1, CHD1L, CHD3, CHEK1, CHERP, CHFR, CHKA, CHKB, CHTF18, CIART, CLDND1, CLEC16A, CLINT1, CLIP1, CLK2, CLK4, CLYBL, CMTM7, CNDP2, CNKSR1, CNTROB, COASY, COG1, COL13A1, COL23A1, COL25A1, COQ4, CPNE1, CPNE7, CPT1B, CRACR2B, CRAMP1, CREBZF, CRELD1, CREM, CSPP1, CSTF1, CSTPP1, CTDSPL2, CTIF, CTNND1, CUTC, CWF19L1, CYB561, CYB561D2, CYB5R5, CYLD, CYP2B6, CYRIB, DAGLA, DALRD3, DAPK1, DCAF10, DCAF11, DCAF16, DCAF17, DCAF8, DCLK1, DCXR, DDB2, DDHD2, DDR1, DDX11, DEDD2, DELE1, DEMA1, DENND10, DENND2A, DEPDC5, DERL3, DGCR2, DGLUCY, DHDDS, DHFR, DHX29, DICER1, DIP2A, DKK3, DLG1, DLG2, DLST, DMKN, DMPK, DNAJC1, DNAJC4, DNAJC5, DNASE1, DNM1, DOCK6, DOCK7, DOK1, DPH5, DPH7, DPP3, DPP7, DPPA4, DRC4, DTWD2, DVL2, DYNC2I1, DYNC2LI1, DYNLL1, DYRK2, DYSF, DZIP1L, DZIP3, E2F7, ECHDC1, ECHDC2, ECT2, EFEMP2, EHBP1, EHBP1L1, EHMT1, EI24, EIF1AD, EIF2AK4, ELAVL2, ELF2, ELMOD3, ELN, EMC9, EME1, EME2, EMID1, EML2, EML4, EMSY, ENOSF1, ENOX2, ENTPD5, ENTPD6, EP300, EP400, EPB41, EPM2A, EPOR, ERCC3, ERGIC3, ERMP1, ESPL1, ESPN, ETV1, EXO5, EXOC7, F12, FAAP20, FAHD2B, FAM111A, FAM131A, FAM149B1, FAM204A, FAM222B, FANCI, FARP2, FASTKD1, FBF1, FBXL18, FBXL6, FBXO21, FBXO27, FBXO44, FBXW2, FBXW5, FCGRT, FCHSD1, FDPS, FGGY, FHIP1B, FIGNL1, FIP1L1, FKRP, FLT4, FLVCR2, FLYWCH1, FNBP1, FNIP1, FOSL1, FOXH1, FOXN3, FOXP1, FOXRED1, FOXRED2, FRAS1, FTSJ1, FURIN, FYN, FYRD1, FZD4, GABBR1, GAK, GALNT10, GALNT13, GALT, GAS2L3, GATD1, GBGT1, GCC2, GCFC2, GCLC, GEN1, GGT1, GIGYF2, GINS4, GIT2, GLB1L3, GLI1, GMIP, GNB1L, GOLGA3, GOLGA6L9, GOLGB1, GPBP1, GPR108, GPR153, GPR161, GPS1, GRIN2D, GRIP1, GSDMD, GSDME, GSN, GTF2H2, GTF3C2, GUCD1, GVQW3, GZF1, H2AC6, HAP1, HCN3, HDAC10, HDAC11, HDAC7, HDHD2, HELLS, HERC1, HEXD, HINT2, HLA-F, HLA-G, HLTF, HMGN1, HP1BP3, HPN, HSPBP1, HTATIP2, HTATSF1, HTT, HUWE1, HYAL3, HYCC1, HYI, IAH1, IBTK, ICA1, IDH3B, IFFO1, IFT122, IFT20, IFT81, IFTAP, IGSF1, IKBKB, IL17RC, IL34, IL4I1, IMMP1L, IMMT, INO80B, INO80C, INO80E, INPP5J, INPPL1, INTS6L, INTS9, IQCB1, IQGAP3, IRAK1BP1, IRF7, ITGA2B, ITGA7, ITPA, ITPRID2, JAKMIP1, JMJD7, JPH4, KANK1, KANSL3, KAT6A, KBTBD3, KCNAB3, KCTD17, KCTD2, KDM6A, KHNYN, KIAA0586, KIAA1217, KIAA2013, KIF13A, KIF20B, KIFC2, KLC1, KLHDC10, KLHDC9, KLHL2, KLHL25, KLHL4, KLHL8, KNDC1, KNL1, KRIT1, KRTCAP3, KSR1, LARP4, LCAT, LCLAT1, LDLRAD3, LDOC1, LETMD1, LGALS8, LGMN, LIN9, LMBR1L, LMO3, LMO7, LOXL2, LPCAT4, LRATD2, LRCH3, LRFN4, LRP4, LRRC14, LRRC20, LRRC28, LRRC42, LRRC75B, LRRCC1, LRSAM1, LRTOMT, LTBP4, LUC7L3, LYRM1, LYRM7, LYSMD3, LYSMD4, LZTS1, LZTS2, MACF1, MAD1L1, MADD, MAMDC4, MAN2A2, MANEAL, MAP2K7, MAP3K10, MAP3K12, MAP3K7, MAP3K9, MAP4K1, MAP4K3, MAPK12, MAPK15, MAPKAP1, MARK1, MARK2, MARVELD2, MAST1, MATCAP1, MBD1, MBD2, MCEE, MCF2L, MED24, MED6, MEGF6, METTL23, METTL26, METTL5, MFAP3L, MFGE8, MFN1, MFSD8, MGA, MGAT1, MGAT4B, MIA2, MIB2, MICAL1, MICALL2, MIER1, MIGA2, MINDY1, MIPOL1, MIS18BP1, MISP3, MLH3, MLLT10, MMP19, MNMIP1, MORC2, MPI, MPPE1, MRNIP, MROH1, MRPL2, MRPL4, MRPL43, MRTFB, MSANTD4, MST1, MSTO1, MTERF2, MTFR1L, MTHFR, MTR, MTRFR, MUTYH, MXRA8, MYD88, MYH14, MYO19, MYO1B, MYRF, NAA16, NACC2, NAGLU, NAP1L4, NAPB, NAV2, NBEAL2, NBPF15, NCAPG2, NCOA2, NDOR1, NDRG3, NDUFAF6, NDUFC1, NEDD1, NEIL1, NEK3, NELFE, NEMP1, NET1, NETO2, NEURL4, NFKBIB, NFRKB, NFS1, NFYA, NIF3L1, NINL, NKAPD1, NKTR, NMRK2, NOS1AP, NPIPA1, NPR2, NR2C2, NR2C2AP, NSMCE2, NT5C3A, NT5M, NUB1, NUBP2, NUP210, OBSCN, OCEL1, OGDHL, OGFOD2, OPA1, OPLAH, ORAI2, ORC3, OS9, OSBPL7, OSGEP, OSGEPL1, OXNAD1, OXR1, PABIR2, PABIR3, PACRGL, PAM, PANK4, PAOX, PAQR5, PARD3, PARPBP, PCED1A, PCM1, PCNT, PCNX1, PCNX2, PCNX3, PCSK4, PCSK7, PCYT1B, PDCD4, PDLIM7, PDP1, PELI1, PER3, PEX19, PEX2, PEX26, PGBD1, PHF20L1, PHF21B, PHF6, PHKB, PHTF2, PHYHD1, PIDD1, PIGN, PIGQ, PIGS, PIGT, PIH1D1, PILRB, PKD1, PKIG, PLA2G12A, PLAAT1, PLAT, PLAUR, PLD3, PLEC, PLEKHB1, PLEKHH3, PLPPR2, PLXNB1, PLXNB2, PLXND1, PNCK, PNKP, POC1A, POFUT4, POLM, POLR1D, POLR3G, POLR3GL, POMT1, POT1, PPA2, PPFIBP1, PPIP5K2, PPOX, PPP1R16A, PPP1R18, PPP1R37, PPP2R3A, PPP4R4, PQBP1, PRC1, PRDM15, PRDM2, PRKCG, PRKCSH, PRKD3, PRMT2, PROSER1, PROSER3, PRPF38A, PRXL2A, PSEN2, PSPH, PTBP2, PTGR1, PTP4A3, PTPN5, PTPRD, PUS7, PWWP2A, PWWP3A, PXMP2, PXN, R3HCC1L, R3HDM1, R3HDM2, R3HDM4, RAB17, RAB29, RAB31, RAB34, RAB40B, RAB4A, RABGAP1, RABGGTA, RABGGTB, RABL2A, RACGAP1, RAD17, RAD51AP1, RAD52, RAD9A, RALGDS, RANGRF, RASIP1, RASSF8, RBM18, RBM23, RBM26, RBM33, RBM4B, RBPJ, RCC1, REC8, RECQL5, RELA, RFC5, RFNG, RFX3, RGL3, RGMB, RGS3, RHBDD1, RHBDF1, RHBDL1, RHBDL3, RIC3, RIMKLB, RIMS2, RIMS4, RIOX2, RIPOR2, RNF123, RNF125, RNF135, RNF167, RNF19A, RNF2, RNF20, RNF220, RNF44, RPAIN, RPLP0, RPP14, RPS6KC1, RPSA, RSKR, RSPO4, RSPRY1, RTF2, RTN2, RTN4RL2, RUFY3, RUMY1, RWDD2B, RWDD3, RWDD4, SAFB2, SALL2, SALL3, SARM1, SAT2, SCAMP4, SCAMP5, SCAND1, SCAP, SCARF2, SDR39U1, SECISBP2, SELENBP1, SEMA4F, SEMA6C, SENP6, SEPTIN4, SEPTIN6, SEPTIN8, SEPTIN9, SERBP1, SERGEF, SETD1B, SETD4, SETD5, SFI1, SGO1, SGSH, SH2D3A, SH2D3C, SH3BP1, SH3D19, SHARPIN, SIDT2, SIGIRR, SIRT7, SKIC2, SKP2, SLC11A2, SLC12A5, SLC12A8, SLC13A3, SLC16A5, SLC17A9, SLC1A6, SLC25A29, SLC25A30, SLC25A36, SLC25A39, SLC25A40, SLC26A6, SLC29A1, SLC2A11, SLC30A5, SLC30A7, SLC35A3, SLC35H1, SLC36A4, SLC37A4, SLC38A4, SLC39A13, SLC43A1, SLC44A2, SLC44A3, SLC48A1, SLC4A3, SLC4A8, SLC52A3, SLC5A6, SLC67A2, SLC68A1, SLC7A3, SLC7A6, SLC8A2, SLC9A1, SLC9A3, SLFN12, SLFN13, SLTM, SMARCA2, SMARCC2, SMARCD3, SMCO4, SMIM1, SMURF2, SNRPN, SNTG2, SOCS4, SPART, SPG11, SPIB, SPIN3, SPPL2A, SPRY4, SPSB3, SRGAP2B, SRPK2, SSH3, SSX2IP, ST3GAL3, ST3GAL6, ST6GALNAC4, ST6GALNAC6, STAG2, STAT6, STAU1, STAU2, STEAP2, STIM1, STK33, STK39, STON1, STOX2, STPG1, STX1A, STYXL1, SUGP2, SUN1, SUPT20H, SYNE4, SYNRG, SYT6, SYT7, SYTL1, TAC1, TAF1C, TAF2, TANGO2, TAPT1, TARBP1, TASOR, TBC1D1, TBC1D16, TBCEL, TCAF1, TCEA2, TCEANC, TCF25, TCF3, TCF7L2, TCFL5, TCIRG1, TEAD1, TECPR1, TERF1, TESMIN, TEX261, TEX30, TEX9, TFR2, TGFB1I1, TGIF1, THAP10, THEM4, THOC1, THOC5, THRA, THTPA, TIA1, TLCD5, TLE2, TM2D1, TM2D3, TM6SF2, TMCC2, TMCO6, TMEM116, TMEM125, TMEM127, TMEM145, TMEM14C, TMEM164, TMEM170A, TMEM214, TMEM218, TMEM25, TMEM41B, TMEM50B, TMEM52, TMEM63A, TMEM94, TMPO, TNFAIP2, TNFRSF25, TNK1, TNK2, TNNT1, TNRC6A, TOP2B, TOR1AIP2, TP53I11, TPD52L2, TPM1, TPP2, TPR, TPRA1, TRA2A, TRAPPC10, TRAPPC14, TRAPPC2, TRIB2, TRIM16, TRIM26, TRIM37, TRIM41, TRIM46, TRIM65, TRIML2, TRIP12, TRIQK, TRMU, TRO, TRPM4, TRPT1, TRRAP, TSC1, TSC2, TSC22D1, TSC22D3, TSGA10IP, TSLIG3C, TSPAN5, TSPAN9, TSPOAP1, TTC14, TTC23, TTC3, TTC31, TTC32, TTI1, TTK, TTLL4, TTLL5, TUBB6, TUBG2, TUBGCP4, TUBGCP6, TUG1, TULP1, TUT4, UBA1, UBAP2L, UBE2D4, UBE3A, UBE3B, UBQLN1, UBR4, UBXN2A, UCKL1, UNC13A, UNC5D, UNKL, UPP1, UPRT, UQCC1, UQCC6, URI1, USHBP1, USP15, USP21, USP28, USP30, USP33, USP35, USP47, USP49, USP9X, UXS1, VARS2, VCAN, VEPH1, VEZT, VPS33A, VPS52, VPS54, VRK2, VRK3, VSIG10, WASF1, WASHC2A, WASHC4, WDHD1, WDR24, WDR26, WDR37, WDR45, WDR62, WDR90, WDSUB1, WIPF1, WIPI2, WNK2, WRAP73, WWP1, XRCC3, YIPF2, YPEL5, ZBED1, ZBED11, ZBED5, ZBTB14, ZBTB25, ZBTB35, ZBTB44, ZBTB46, ZBTB49, ZC3H11A, ZC3H13, ZC3H4, ZDHHC16, ZFAND1, ZFAND6, ZFP14, ZFP62, ZFR2, ZFYVE16, ZFYVE19, ZFYVE27, ZKSCAN5, ZMAT5, ZMYM1, ZMYM4, ZMYM5, ZMYND8, ZNF106, ZNF124, ZNF138, ZNF142, ZNF143, ZNF160, ZNF189, ZNF202, ZNF219, ZNF232, ZNF250, ZNF253, ZNF26, ZNF263, ZNF266, ZNF268, ZNF300, ZNF320, ZNF326, ZNF382, ZNF410, ZNF414, ZNF415, ZNF43, ZNF445, ZNF468, ZNF493, ZNF510, ZNF513, ZNF532, ZNF550, ZNF559-ZNF177, ZNF561, ZNF562, ZNF567, ZNF577, ZNF587, ZNF606, ZNF613, ZNF616, ZNF620, ZNF638, ZNF655, ZNF680, ZNF681, ZNF688, ZNF692, ZNF706, ZNF708, ZNF714, ZNF76, ZNF771, ZNF783, ZNF79, ZNF793, ZNF814, ZNF821, ZNF839, ZNF84, ZNF85, ZNF852, ZNF875, ZNF90, ZNF91, ZRANB2, ZSCAN21, ZSCAN25, ZSCAN26, ZSCAN30, ZSCAN9, ZSWIM4, ZSWIM7, ZSWIM8, ZW10
Column: pone.0334361.s004.xlsx-PSIsigma_r10_ir3_sorted-Unnamed_1

Genes (1565): AADACL3, ABAT, ABCA5, ABCB7, ABCC3, ABCG2, ABHD1, ABHD12B, ABHD8, ABI3, ABL2, ABO, ABRAXAS1, ACAA1, ACAD10, ACAT2, ACD, ACER2, ACHE, ACP5, ACTA1, ACTA2, ACTN2, ACTN3, ADAM11, ADAM33, ADAMTS10, ADAMTS14, ADAMTS16, ADAMTS17, ADAMTS19, ADAMTS20, ADAMTS4, ADAMTS5, ADAMTS8, ADAMTSL2, ADAMTSL4, ADAP2, ADARB2, ADCY7, ADCY8, ADCYAP1R1, ADGRD1, ADGRE2, ADGRE5, ADGRF3, ADGRG1, ADGRG2, ADGRL4, ADI1, ADM, ADRB2, AFF3, AGPAT3, AHNAK2, AHRR, AIF1, AKAP3, AKAP7, AKR1E2, AKT1S1, AKT3, ALDH1A3, ALDH1L1, ALG10B, ALKAL2, ALKBH3, ALOX5, ALPG, ALS2CL, AMDHD1, AMIGO2, ANAPC2, ANGPT4, ANKDD1B, ANKRD18B, ANKRD33, ANKRD36, ANKRD50, ANO9, ANOS1, ANXA1, ANXA2, ANXA3, AP3B2, APOBEC3B, APOBEC3C, APOBEC3D, APOBEC3G, AQP5, AREG, ARHGAP31, ARHGAP4, ARHGEF11, ARID5B, ARK2N, ARL11, ARL4C, ARL4D, ARL8A, ARMC7, ARMCX3, ARNT, ARRB1, ARRDC2, ARSD, ARSI, ASAH2B, ASH1L, ASPM, ASXL1, ATAD1, ATAD3B, ATF6, ATF7IP2, ATOH1, ATOH8, ATP1B1, ATP2A3, ATP6V0D1, ATP6V0E2, ATP8B3, ATRNL1, ATXN1, AVIL, AZIN1, B3GNT3, B4GALNT1, B4GALT6, B4GAT1, BAALC, BAHCC1, BAIAP3, BATF2, BBC3, BCHE, BCKDHB, BCL2L13, BCL6B, BDNF, BEND5, BEST1, BEX1, BFSP1, BGN, BHLHE41, BLACAT1, BMP6, BMP8B, BNIP3, BOC, BOLA1, BRCA2, BRD9, BRICD5, BRME1, BTBD17, BTBD19, BTBD8, BTG2, C10orf143, C12orf56, C12orf60, C17orf113, C19orf33, C1QL1, C1QTNF6, C1R, C1orf216, C1orf74, C1orf87, C21orf91, C22orf15, C22orf23, C2orf15, C3, C3orf80, C5orf24, C5orf58, CA4, CABYR, CACNA1C, CACNA1G, CACNG6, CALB1, CALCB, CALD1, CAMK2N1, CAMK2N2, CAPG, CAPN13, CAPN6, CASP8, CAV1, CAV2, CAVIN3, CBLC, CBLN1, CBX7, CCBE1, CCDC121, CCDC125, CCDC146, CCDC15, CCDC157, CCDC160, CCDC163, CCDC169, CCDC180, CCDC183, CCDC50, CCDC60, CCDC74A, CCDC74B, CCDC80, CCDC88A, CCDC9B, CCNA1, CCSAP, CCT6B, CD1D, CD2BP2, CD302, CD46, CD74, CDC42BPA, CDH11, CDH2, CDH24, CDH7, CDH8, CDHR1, CDK10, CDK18, CDK4, CDK5, CDK8, CDKN1A, CEL, CELF3, CEMIP, CENPF, CEP112, CEP135, CEP170, CEP290, CEP350, CEP85L, CFAP251, CFAP263, CFAP300, CFAP36, CFAP46, CFAP69, CFAP91, CFAP92, CFAP96, CGAS, CGN, CGREF1, CH25H, CHADL, CHN1, CHP2, CHRD, CHRDL2, CHRM3, CHRNA9, CHST1, CHST7, CILP2, CIMAP3, CIPC, CISH, CKLF, CLCN2, CLDN6, CLEC14A, CLIP3, CLMB, CLMN, CMKLR1, CMPK2, CNIH2, CNIH3, CNPY4, CNTFR, CNTNAP2, CNTNAP3, CNTNAP3B, COL13A1, COL23A1, COL25A1, COL4A4, COL5A2, COL6A2, COL8A1, COLEC11, COLEC12, COQ8A, CORO2A, COX6B2, CPEB4, CPNE4, CPNE9, CPT1A, CPT1B, CPXM1, CR2, CRABP2, CREB3L4, CREB5, CRHR2, CRIM1, CRTC1, CRTC3, CRYZ, CSRNP3, CTBS, CTCFL, CTHRC1, CTNNAL1, CTU2, CTXN1, CUL1, CUX2, CUZD1, CXCL1, CXCL12, CXCL5, CYB5D2, CYB5R5, CYP39A1, CYSRT1, CYTL1, DACT1, DAGLA, DAP3, DARS2, DBT, DCAF6, DCP1B, DCT, DCTPP1, DDHD2, DDIT3, DDR2, DDX28, DDX43, DDX60, DDX60L, DECR2, DEGS2, DENND3, DEPP1, DHFR, DHRS12, DHTKD1, DHX35, DIAPH2, DISC1, DISP1, DLD, DLG1, DLG2, DLK1, DLK2, DMBX1, DMRT2, DMTN, DNAH3, DNAJB6, DNAJC3, DNM3, DOK3, DOK6, DPEP3, DPF1, DPH5, DPH6, DPPA5, DPYSL5, DRAM1, DRD2, DRD5, DRG2, DSEL, DST, DUSP10, DUSP15, DUSP4, DYNC2H1, DYNC2I2, DZIP1, DZIP3, E2F2, E2F8, EAPP, EBF4, EDEM3, EDIL3, EEF1AKMT3, EFCAB10, EFCAB13, EFHD2, EFNB1, EFNB3, EFR3A, EGFLAM, EGR1, EID1, EID3, ELAC1, ELAPOR1, ELAVL2, ELF3, ELFN1, ELK4, ELN, ELOVL2, ELP2, EMILIN1, EML2, EML3, EMP3, EMX1, ENG, ENHO, ENKD1, ENO3, EPHB2, EPHB3, EPHB6, EPPK1, EPRS1, EPS8L2, ERBB2, ERG, ERVH48-1, ERVMER34-1, ESPNL, ESRRG, ETV3, ETV3L, EVL, EXD3, EXOC8, EXOG, EXPH5, EZH2, F10, F7, FAAH2, FAAP24, FABP7, FAM107A, FAM111B, FAM124B, FAM133B, FAM161B, FAM163B, FAM20A, FAM222A, FAM228B, FAM50B, FAM78A, FAM90A1, FAT4, FBLN2, FBP1, FBXO43, FBXO48, FCHO2, FDXR, FES, FGD6, FGF16, FGF2, FGF4, FHIP1A, FHIP2B, FHIT, FIG4, FIGNL1, FIGNL2, FLNC, FMN1, FN1, FNDC4, FNIP1, FOSB, FOSL1, FOXB1, FOXJ1, FOXM1, FOXO3, FOXO6, FOXP1, FRMPD4, FRZB, FTCDNL1, FXYD6, FZD10, FZD2, FZD5, FZD6, FZD9, GABRE, GABRP, GADD45A, GADD45B, GADD45G, GAL3ST1, GALE, GALNT10, GALNT16, GALNT6, GALNT8, GAN, GAP43, GARIN1B, GARIN5A, GAS2L1, GBGT1, GCNA, GCNT4, GDA, GDAP1, GDF15, GDF3, GDNF, GDPD2, GDPD5, GDPGP1, GEM, GFRA2, GGT1, GGT7, GINS2, GIPC3, GJB7, GJC2, GLIPR2, GLP1R, GMPR, GNG12, GNGT1, GNGT2, GORAB, GPAM, GPATCH2, GPR137, GPR137C, GPR155, GPR50, GPRIN3, GPX3, GRAMD1C, GRHL1, GRHL3, GRID2IP, GRIK1, GRIK2, GRIN2A, GRIN2B, GRM3, GSTT2B, GTSF1, GUCY2C, GZMM, H1-4, H2AC11, H2AC15, H2AC17, H2AC25, H2AC6, H2AC8, H2AX, H2BC11, H2BC12, H2BC15, H2BC17, H2BC21, H2BC5, H2BC9, H3C10, H3C4, H3C8, H4C1, H4C11, H4C8, H4C9, H6PD, HACD4, HACL1, HAPLN3, HAS1, HAS2, HASPIN, HBQ1, HCLS1, HCN1, HDAC9, HES1, HES2, HES4, HESX1, HGSNAT, HID1, HIVEP1, HIVEP2, HJV, HLA-DRB1, HLA-E, HLA-F, HLA-G, HM13, HMBOX1, HMCN1, HMGB3, HMGCL, HOMER2, HPCAL4, HPN, HPSE2, HRAS, HRH3, HS1BP3, HS6ST3, HSPA2, HSPG2, HTR2C, HTR7, HTRA1, HUNK, IAH1, IBA57, ICAM3, IER3, IER5, IER5L, IFI27L2, IFI30, IFI35, IFIT1, IFIT3, IFITM1, IFT57, IGFBP3, IGSF21, IGSF9B, IL10RB, IL12RB2, IL13RA1, IL15, IL18, IL1A, IL1RAP, IL2RB, IL6, IL6R, ILDR1, INCA1, INKA2, INPP5J, INTS6L, IQGAP1, IRAK1, IRF2BP2, IRF6, IRX1, ISLR2, ISM1, ITFG1, ITGA11, ITGB1, ITPKA, ITPR2, ITPRIPL2, IZUMO2, JAK1, JAKMIP2, JAM2, JPH2, JUN, JUNB, KANK3, KAT2B, KATNAL2, KBTBD3, KCNAB3, KCND1, KCNE3, KCNIP1, KCNIP3, KCNJ12, KCNJ2, KCNJ6, KCNMA1, KCNN4, KCNQ4, KCNS1, KCTD13, KCTD18, KCTD19, KCTD8, KDELR3, KDM6B, KHK, KIAA1217, KIAA1614, KIF26A, KIF9, KIFAP3, KIRREL1, KITLG, KLF11, KLF5, KLHDC7A, KLHL11, KLHL12, KLHL27, KLK8, KMT2A, KMT2C, KPNA1, KRCC1, KRT15, KRT7, KSR2, KTN1, LACC1, LACTB2, LAMA2, LAMC1, LAMC2, LAMC3, LAMP3, LASP1NB, LCAT, LCN10, LCOR, LCP1, LDHD, LEAP2, LEF1, LEFTY1, LETM2, LGALS1, LGALS3BP, LGR5, LGR6, LHPP, LHX2, LHX4, LIPA, LMCD1, LMNA, LMO7, LMOD1, LMTK3, LMX1B, LOXHD1, LOXL1, LOXL2, LOXL3, LOXL4, LPAR5, LPP, LRFN5, LRRC10B, LRRC26, LRRC4, LRRC45, LRRK1, LRRTM3, LTBP4, LURAP1, LY75, LYNX1, LYRM9, M1AP, MACROD1, MACROH2A1, MACROH2A2, MAEL, MAFB, MAGEF1, MAML2, MAN2A1, MAN2A2, MAN2B2, MANEAL, MAOB, MAP1A, MAP1LC3C, MAP3K7, MAP6, MAPK4, MAPK8IP1, MAPRE3, MARCKSL1, MBTPS2, MC1R, MCCC2, MCEE, MCHR1, MCM2, MCM4, MCM5, MCMDC2, MDM2, MDM4, MDN1, ME3, MEF2B, MEF2D, MEGF9, MEIOB, MEIOC, MEIS3, MELTF, METTL23, METTL25B, MFAP3L, MFGE8, MGAT3, MGMT, MID2, MIXL1, MME, MMP19, MMP23B, MMUT, MOV10L1, MPI, MPP2, MRPL24, MRTFB, MSANTD2, MSH5, MSI1, MSRB3, MT1G, MTA2, MTHFD1, MTHFD2L, MTMR10, MTMR11, MTSS1, MTTP, MUC4, MXRA8, MYBL2, MYBPC2, MYCBPAP, MYEF2, MYH11, MYL5, MYL9, MYO15B, MYO1F, MYO5C, MYOCD, MYOF, N4BP2L1, NAA16, NAA38, NAALAD2, NABP1, NAGLU, NAGPA, NAP1L3, NASP, NAT9, NAXE, NBEAL1, NCAM1, NCAM2, NDRG1, NDRG2, NDUFAF1, NDUFAF3, NDUFS2, NEBL, NEDD9, NEFH, NEK7, NFAM1, NFASC, NFATC1, NFIA, NFIX, NGRN, NHLRC1, NIT1, NIT2, NKAIN1, NLGN1, NLRC5, NLRP1, NMI, NMNAT2, NMRK1, NMU, NMUR1, NNMT, NODAL, NOL12, NOS2, NOTCH2NLC, NOVA1, NPB, NPFFR2, NPIPB6, NPL, NPNT, NRGN, NRK, NRN1L, NRP2, NRROS, NSMCE4A, NSUN7, NTF4, NTN1, NTPCR, NTRK3, NUAK2, NUCB2, NUDT18, NUFIP2, NUTM2E, NXF1, NXPH2, NXPH4, NYNRIN, OAT, OAZ3, ODC1, OGFRL1, OLFML3, OLIG1, ONECUT2, OPCML, OSBPL5, OSGEPL1, OTOA, OTUD1, OTUD7A, OVCA2, OVOL2, OXCT2, OXSM, P2RX4, P2RY1, PADI2, PADI3, PAG1, PAH, PAPLN, PAQR7, PARD6A, PARP16, PARP2, PARP3, PARPBP, PARVB, PCDH1, PCDH10, PCDH11X, PCDH11Y, PCDHAC1, PCDHB14, PCDHB15, PCDHB5, PCDHGA2, PCDHGB4, PCDHGB5, PCDHGB6, PCED1B, PCGF5, PCLO, PCSK1N, PCYOX1L, PDCD1, PDCD4, PDE10A, PDE1B, PDE4B, PDE6G, PDGFB, PDGFRB, PDGFRL, PDLIM3, PDP1, PDRG1, PDS5A, PDSS2, PDZD2, PEAK1, PEX26, PEX5L, PF4, PFKFB2, PFKFB4, PGPEP1, PHF11, PHGDH, PHLDA3, PHYH, PHYHD1, PIANP, PIGL, PIK3R3, PIPOX, PITX2, PITX3, PKD1L2, PKP1, PKP3, PLA2G2A, PLA2G6, PLA2R1, PLAAT3, PLAAT5, PLAC9, PLAT, PLAU, PLBD1, PLCL2, PLD1, PLD5, PLD6, PLEKHA2, PLIN4, PLIN5, PLK2, PLK3, PLOD2, PLPPR1, PLSCR1, PLXDC2, PLXNA4, POGLUT2, POLD4, POLH, POLR2C, POLR3B, POLR3GL, POMC, POMK, PPARGC1A, PPFIBP2, PPL, PPP1R12B, PPP1R15A, PPP1R15B, PPP1R17, PPP1R36, PPP1R3B, PPP1R3C, PPP2R5A, PRAP1, PRDM1, PRDX4, PRELID2, PRELP, PRKAB2, PRKG1, PRKG2, PRKN, PRND, PROCR, PRODH, PROX1, PRPH, PRR13, PRRC2C, PRRG1, PRSS35, PRTG, PSEN2, PSMB9, PTAFR, PTAR1, PTCHD4, PTGER2, PTGR2, PTH1R, PTN, PTPDC1, PTPN14, PTPN6, PTPRO, PTPRR, PURA, PUS7L, PYCR2, PYGM, PYROXD1, PYROXD2, QPCT, QRFPR, RAB11FIP3, RAB17, RAB20, RAB27A, RAB37, RAB4A, RABGAP1L, RADX, RAI2, RAPGEF4, RASAL2, RASEF, RASGEF1C, RASGRF1, RASGRF2, RASIP1, RASSF10, RBM15, RBM19, RBM25, RBM3, RBM43, RCAN1, RCN3, RCSD1, RDM1, RDX, REC8, REM2, RENBP, REXO5, RGL3, RGS16, RGS2, RGS6, RGS7, RGS7BP, RGS9, RHBDF1, RHBDL1, RHBDL2, RHBDL3, RIMBP2, RIMS4, RIN1, RIN2, RIPOR2, RIPPLY2, RNASEL, RND1, RND3, RNF150, RNF180, RNF212, RNF213, RNF227, RNF24, RNF38, RNF43, RO60, ROM1, RORB, RPRD1A, RPS27L, RRM2B, RRP36, RSPH4A, RSPO2, RTF1, RTL4, RTN4RL2, RYR1, RYR2, S100A10, S100A11, S100A4, S1PR1, SAFB2, SAMD13, SAMD4A, SAP30, SARDH, SARM1, SATB2, SCARF1, SCG3, SCG5, SCN9A, SCTR, SCUBE2, SCUBE3, SCX, SCYL2, SCYL3, SDCCAG8, SDE2, SEC14L5, SEC61A2, SELENBP1, SEMA3C, SEMA3E, SEMA3G, SEMA5B, SENP8, SEPTIN3, SEPTIN8, SERPINB1, SERPINB9, SERPINE1, SESN1, SFR1, SFRP1, SFXN5, SGSM2, SH2D3A, SH3PXD2A, SHBG, SHC2, SHD, SHISA2, SHISA3, SHISA6, SHPK, SIPA1L2, SIX4, SKIC2, SLC15A2, SLC16A3, SLC16A9, SLC17A6, SLC17A9, SLC1A2, SLC1A4, SLC1A6, SLC20A1, SLC22A3, SLC24A3, SLC25A12, SLC25A13, SLC25A45, SLC25A53, SLC27A2, SLC2A8, SLC30A1, SLC30A3, SLC35D1, SLC35D3, SLC38A5, SLC39A4, SLC44A4, SLC45A1, SLC46A1, SLC4A3, SLC4A4, SLC52A3, SLC5A5, SLC5A6, SLC9B2, SLFN12, SLFN13, SLFN5, SLITRK4, SMAD9, SMARCA2, SMIM10L2A, SMIM29, SMIM3, SMIM39, SMPDL3B, SMTN, SMYD3, SNAI2, SNAPC5, SNCG, SOAT1, SOCS1, SORCS2, SOX15, SOX3, SOX9, SP140L, SP5, SP8, SPAG1, SPART, SPATA17, SPATA32, SPATS2L, SPDYC, SPEF1, SPOCD1, SPSB2, SPTB, SPTBN5, SRARP, SRMS, SRR, SRSF12, SSPN, SSTR1, ST3GAL6, ST8SIA2, ST8SIA5, STAB1, STARD13, STARD8, STAT6, STEAP1B, STEAP2, STK17A, STK32B, STMN2, STON1, STOX1, STX11, STX18, SUCLG2, SUGCT, SUGP1, SULF1, SUMF2, SUSD2, SVOPL, SYDE2, SYNC, SYPL2, SYS1, SYT9, SYTL1, SYTL2, TAC4, TADA2A, TAF2, TAF5, TAF7, TAGLN, TAGLN2, TAGLN3, TAPBPL, TATDN3, TBC1D19, TBX1, TBX3, TBXA2R, TCAF1, TCEA2, TCEA3, TCEAL3, TCF25, TCIRG1, TCL1B, TDRD1, TDRD10, TDRKH, TENM1, TENM2, TENT5A, TENT5C, TEX14, TEX19, TFAP2C, TFE3, TFPI, TFR2, TGFB1I1, TGFB2, TGM2, THBD, THBS1, THNSL1, THRB, THSD4, TIA1, TIGD4, TIGD6, TLE6, TLL1, TLR3, TM7SF3, TMCO4, TMEM114, TMEM121, TMEM121B, TMEM154, TMEM158, TMEM169, TMEM184A, TMEM200A, TMEM221, TMEM255A, TMEM256, TMEM266, TMEM35A, TMEM37, TMEM38A, TMEM45A, TMEM54, TMEM63A, TMEM64, TMEM82, TMPRSS9, TMSB15A, TMX3, TNFRSF10B, TNFRSF1B, TNFSF9, TNNC1, TNRC18, TOB1, TOMM20, TOR1AIP2, TOR4A, TP53BP1, TP53INP1, TP53INP2, TPCN1, TPP2, TPR, TRABD2A, TRADD, TRAF1, TRANK1, TRIL, TRIM22, TRIM34, TRIM5, TRIM56, TRIM58, TRIM6, TRIML2, TRPC6, TRPM3, TRPM6, TRPS1, TRPV4, TSEN15, TSPYL4, TSPYL5, TSSK6, TSTD1, TTBK1, TTC17, TTC22, TTC39A, TTC39C, TTLL11, TTLL7, TTPAL, TUBA8, TUBB2A, TUBB6, TUSC1, TXNDC16, TXNIP, TYW3, UAP1L1, UBQLN2, UHMK1, UHRF1, UNC5C, UNC93A, UPK1A, USH1C, USHBP1, USP53, VAMP4, VARS2, VASH2, VAT1L, VENTX, VEPH1, VGLL2, VIL1, VIM, VIPR1, VPS13D, VSIR, VSNL1, VSX2, VWA5B2, WASHC5, WDR72, WDR90, WIPF1, WIPI1, WNK4, WNT3, WNT9A, XKR7, XKR9, XPR1, YOD1, YWHAB, ZAR1, ZBTB16, ZBTB18, ZBTB34, ZBTB37, ZBTB4, ZBTB41, ZBTB7B, ZDHHC1, ZDHHC15, ZDHHC21, ZDHHC9, ZFHX3, ZFP36, ZHX1, ZIC1, ZMAT3, ZMAT4, ZNF124, ZNF18, ZNF19, ZNF229, ZNF28, ZNF292, ZNF34, ZNF37A, ZNF391, ZNF425, ZNF428, ZNF433, ZNF439, ZNF44, ZNF440, ZNF442, ZNF486, ZNF490, ZNF521, ZNF548, ZNF559, ZNF568, ZNF576, ZNF594, ZNF596, ZNF599, ZNF610, ZNF611, ZNF613, ZNF623, ZNF649, ZNF654, ZNF677, ZNF704, ZNF778, ZNF79, ZNF799, ZNF808, ZNF814, ZNF823, ZNF829, ZNF836, ZNF843, ZNF878, ZNF888, ZNF91, ZP3, ZSWIM5, ZXDA, ZYG11A
Column: pone.0334361.s006.xlsx-DEseq_MutvsWT_exon_based-Unnamed_1

Genes (236): ABCC3, ABI3, ABL2, ACP5, ADCY7, ADCY8, ADGRE2, ADGRE5, ADGRG1, AIF1, ALOX5, AMIGO2, ANXA1, ANXA2, ANXA3, APOBEC3B, APOBEC3C, APOBEC3D, APOBEC3G, ARID5B, ARNT, ARRB1, ASH1L, ATXN1, BATF2, BTG2, C3, CASP8, CAV1, CAV2, CD1D, CD46, CD74, CDH11, CDKN1A, CGAS, CH25H, CKLF, CMKLR1, COL8A1, COLEC11, COLEC12, CPEB4, CR2, CREB5, CXCL1, CXCL5, DAGLA, DDIT3, DDX60, DDX60L, DMTN, DUSP10, EBF4, ELF3, EMILIN1, EPRS1, F10, F7, FDXR, FES, FGF4, FN1, FNIP1, FOSL1, FOXJ1, FOXO3, FZD5, FZD6, FZD9, GADD45B, GADD45G, GAP43, GCNT4, GDF15, GDF3, GGT1, GZMM, HAS2, HCLS1, HLA-DRB1, HLA-E, HLA-F, HLA-G, HMGB3, HSPA2, HSPG2, ICAM3, IER3, IFI35, IFIT1, IFIT3, IFITM1, IL10RB, IL13RA1, IL15, IL18, IL1A, IL1RAP, IL2RB, IL6, IL6R, IRAK1, IRF2BP2, ITGB1, ITPR2, JAK1, JUN, JUNB, KCNN4, KDM6B, KIFAP3, KITLG, KMT2A, LACC1, LAMA2, LAMP3, LCP1, LEFTY1, LGALS1, LIPA, LRFN5, LRRK1, LY75, MAFB, MAML2, MC1R, MT1G, MXRA8, MYL9, MYO1F, NDRG1, NEDD9, NEFH, NEK7, NFAM1, NFATC1, NLRC5, NLRP1, NMI, NODAL, NOS2, NRROS, NTN1, P2RX4, P2RY1, PADI2, PAG1, PDCD1, PDCD4, PDE4B, PDGFB, PDGFRB, PF4, PITX2, PLA2G2A, PLA2G6, PLAT, PLAU, PLD1, PLD5, PLK2, PLSCR1, PPP1R15A, PPP1R15B, PRDM1, PRKG1, PRKN, PROCR, PROX1, PTAFR, PTPN6, PURA, QPCT, RAB20, RBM15, RGS2, RIPOR2, RND3, S100A4, SCARF1, SCYL3, SERPINB1, SERPINB9, SERPINE1, SH3PXD2A, SLC16A3, SLC9B2, SLFN5, SNAI2, SOCS1, SOX15, SPSB2, SRMS, STAB1, STARD13, STAT6, SULF1, TAC4, TAPBPL, TBXA2R, TCIRG1, TFPI, TFR2, TGFB2, TGM2, THBS1, TLR3, TMEM64, TNFRSF10B, TNFRSF1B, TNFSF9, TRADD, TRAF1, TRIM22, TRIM34, TRIM5, TRIM56, TRIM58, TRIM6, TRIML2, TRPC6, TRPV4, VENTX, VIM, VSIR, WNK4, WNT3, ZBTB34, ZBTB37, ZBTB7B, ZDHHC1, ZDHHC21, ZFP36, ZNF91, ZP3
Column: pone.0334361.s008.xlsx-Sheet1-S6_Table_Upregulated_immune_genes_in_SF3B1K700E_ES_cells; pone.0334361.s008.xlsx-Sheet1-Unnamed_1

Genes (36): AAK1, ADGRB1, AKNA, AMIGO2, APBB1, ARHGEF10L, CCDC150, CCDC88C, DNER, DOK2, DYRK2, FAM131B, FIGNL1, GSTCD, HAVCR2, HIVEP3, MED8, NBPF9, NLRP1, PLD2, PLS1, POFUT4, RASA3, SCG5, SCML2, SERPINB9, SETD7, SLC2A6, SPTBN5, STAB1, TIPIN, TNFSF8, TOGARAM2, TRIO, USP48, XPNPEP2
Column: pone.0334361.s011.xlsx-CytoscapeInput-edges-purple-S9_Table_Gene_interaction_in_M6_purple_module_Weight_columns_refers_to_the_connection_strength; pone.0334361.s011.xlsx-CytoscapeInput-edges-purple-Unnamed_4

Genes (44): ADAP2, ADGRB1, AMIGO2, ANO8, APBB1, APOL6, BRIP1, CCR1, CD300E, CD4, CYTH4, DNAAF9, DOK2, DYRK2, FAM131B, GIT1, HAVCR2, IQSEC2, JAK3, LGALS2, MAP3K14, MED8, MORN3, NBPF9, NLRP1, PANX1, PCSK5, PLD2, PLEKHO1, PLXNB2, POFUT4, PYGB, RAB39A, RALGAPA1, RASA3, RNF125, RTL5, SECTM1, SERPINB9, SETD7, SLC2A6, TIPIN, TMEM268, TRIO
Column: pone.0334361.s011.xlsx-CytoscapeInput-edges-purple-Unnamed_1; pone.0334361.s011.xlsx-CytoscapeInput-edges-purple-Unnamed_5

Genes (28): ABLIM2, ARID5B, BACH2, CD40LG, CD72, CDCA7L, CELSR2, CYSTM1, DIP2C, DUSP7, HSPA4L, KLC2, LNPK, LPAR5, LY9, MCU, MTSS1, NFU1, PIK3C2B, PLEKHA6, PLXNA3, PPP3CC, RNF217, SLC29A2, SUCLG1, SUN1, TRAF1, XRCC5
Column: pone.0334361.s011.xlsx-CytoscapeInput-edges-salmon-S9_Table_Gene_interaction_in_M7_salmon_module_Weight_columns_refer_to_the_connection_strength; pone.0334361.s011.xlsx-CytoscapeInput-edges-salmon-Unnamed_4

Genes (45): ATP23, BACH2, CD22, CD40, CD40LG, CD7, CD72, CDCA7L, CRTC3, CYSTM1, DDX3Y, DIP2C, EBF4, ELFN2, GATA3, KDM5D, KIFC3, KIR2DL1, KIR3DL2, KLC2, LAG3, LARGE2, LPAR5, MAPK11, MCU, MTSS1, PGGHG, PIMREG, PLXNA3, PPP3CC, RGS9, RNF217, RORA, RPS4Y1, SFMBT2, SLC29A2, SLC35D4, SPOCK2, SUN1, SUOX, TMSB4Y, UTY, XRCC5, ZBTB4, ZFY
Column: pone.0334361.s011.xlsx-CytoscapeInput-edges-salmon-Unnamed_1; pone.0334361.s011.xlsx-CytoscapeInput-edges-salmon-Unnamed_5

Genes (27): CCL13, CCL14, CCL18, CCL2, CCL20, CCL22, CCL23, CCL24, CCL25, CCL26, CCL28, CCL3, CCL3L1, CCL4, CCL4L2, CCL5, CCL7, CCL8, CCR1, CCR2, CCR4, CCR5, CCR6, CCR7, CCR8, CCR9, CCRL2
Column: pone.0334361.s014.xlsx-Sheet1-S12_Table_Downregulated_Chemokine_Receptors_CCRs_and_their_ligands_CCLs_in_splicing

Paper: PMC12711085
